Paper: PMC6813538
Source: Rummagene, which extracts columns of genes from supplementary tables. Genes are given as human symbols even where the study used another organism, and not in the table's order.

Column: Data_Sheet_1.docx-3-Gene
Caption: patients with CLL (n = 63) were provided by Hospital Universitario Central de Asturias (**Supplementary Table 1**)  Click here for additional data file
Genes (12): B2M, BCL2, BCL2L1, BCL2L11, BID, CARD11, CD79B, LYN, PIK3CD, PLCG2, PMAIP1, SYK
